Paper: PMC8828646
Source: Rummagene, which extracts columns of genes from supplementary tables. Genes are given as human symbols even where the study used another organism, and not in the table's order.

Column: fvets-08-786519.nxml--Unnamed_0; fvets-08-786519.nxml--Unnamed_1
Caption: (PLCB4), protein kinase C alpha (PRKCA), and nuclear factor of activated T cells-1 (NFATC1) (**Table 8**)  Summary of DEGs involved in calcium and phosphorus metabolismWnt-5aCAMK2GCAMK2DCAMK2BPLCB4PRKCANFATC1
Genes (6): PLCB4, CAMK2B, NFATC1, CAMK2D, CAMK2G, PRKCA
